Gene lists read by software from the paper's tables and supplementary files (Rummagene). Names were converted to human gene symbols, whatever the organism studied; row order is not kept.

Genes (35): RNF144B ZNF391 ASAH2 TXNDC5 RAB3B GSTO1 ZNF709 MYOT SUSD1 CALB2 MED11 FSHR GRP INSR PTTG1 FNDC4 CLIC6 IGSF11 CYP19A1 NEXN ENPP1 UGCG MBP PIWIL2 SLC26A2 CBFB CHRNA6 HABP4 ASAH2B RASSF9 ADCYAP1 PLCG2 TDRD5 GFAP MAT2A
Column: 41598_2021_98210_MOESM3_ESM.xlsx-Tabelle1-Unnamed_4; 41598_2021_Article_98210.nxml--Unnamed_3
Caption: Supplementary Information

Genes (65): ZNF391 LCP1 PTPN9 FBXO7 RASSF9 RNF144B EFHB FSHR RAB3B GPKOW TMEM45A NPL TXNDC5 TESC MED11 PLCG2 CYP19A1 SPRING1 CX3CR1 PTTG1 GRP ZNF709 MYOT PRMT1 MAT2A ADCYAP1 TDRD5 CHRFAM7A PPP1R3A GSTO1 GFAP HABP4 THRSP GFRA1 CHRNA6 IGSF11 ANGPT1 UGCG HTR5A CYP2E1 BSG TNFAIP6 NEXN EDNRA PIWIL2 SUSD1 TRHR ENPP1 CBFB PARM1 SLC26A2 ASAH2B MBP FNDC4 PSME1 CLIC6 MTFMT TUBB2B ASAH2 FSIP2 CALB2 INSR CAP1 ALOX5AP BST2
Column: 41598_2021_98210_MOESM1_ESM.xlsx-top_suicide_genes-Unnamed_9
Caption: Supplementary Information

Paper: PMC8458545
